Paper: PMC12630503
Source: Rummagene, which extracts columns of genes from supplementary tables. Genes are given as human symbols even where the study used another organism, and not in the table's order.

Column: 432_2025_6360_MOESM1_ESM.xlsx-Table_S1-Table_S1_GeneCards_Search_Results_for_Apolipoproteins
Genes (127): A1CF, A2M, ABCA1, ABCA7, ABCG1, ABCG5, ABCG8, ACE, ADIPOQ, AGT, ALB, ANGPTL3, APOA1, APOA2, APOA4, APOA5, APOB, APOBEC1, APOBEC2, APOBEC3A, APOBEC3B, APOBEC3C, APOBEC3D, APOBEC3F, APOBEC3G, APOBEC3H, APOBEC4, APOBR, APOC1, APOC2, APOC3, APOC4, APOD, APOE, APOF, APOH, APOL1, APOL2, APOL3, APOL4, APOL5, APOL6, APOLD1, APOM, APOO, APOOL, APP, B2M, BCHE, BDNF, C3, CAD, CETP, CLU, COG2, CRP, CTSD, CUBN, CYP7A1, DCDC2, DGAT1, DGAT2, DOCK7, ESR1, FABP2, FGA, FGB, GCKR, GPIHBP1, HMGCR, HNF4A, HP, HPR, IL6, INS, LCAT, LDLR, LDLRAP1, LIPC, LIPG, LMF1, LPA, LPL, LRP1, LRP2, LRP8, LYZ, MAPT, MIP, MTHFR, MTTP, NAXE, NOS3, NPC1L1, NR1H2, NR1H3, NR2F2, P4HB, PCSK9, PLA2G7, PLTP, PNPLA3, PON1, PON2, PPARA, PPARG, PSEN1, RORA, SAA1, SAA2, SAA4, SAR1B, SCARB1, SERPINA3, SERPINE1, SI, SNCA, SOAT1, SORL1, TM6SF2, TNF, TOMM40, TREM2, TSTD1, TTR, USF1, VLDLR

Column: 432_2025_6360_MOESM3_ESM.xlsx-Sheet_1-Table_S3_Common_Genes_between_Apolipoprotein_and_Cancer
Genes (53): ABCA1, ACE, ADIPOQ, AGT, ALB, APOA1, APOA2, APOB, APOBEC3B, APOBEC3G, APOD, APOE, APP, B2M, BDNF, CAD, CLU, CRP, CTSD, CUBN, ESR1, FGA, HMGCR, HNF4A, HP, HPR, IL6, INS, LDLR, LPL, LRP1, LYZ, MAPT, MTHFR, NOS3, NR1H2, NR2F2, P4HB, PCSK9, PON1, PPARA, PPARG, PSEN1, RORA, SAA1, SCARB1, SERPINA3, SERPINE1, SI, SNCA, SOAT1, TNF, TTR

Column: 432_2025_6360_MOESM4_ESM.xlsx-Sheet_1-Table_S4_Detailed_results_of_PPI_interation_network_analysis_through_STRING_database
Genes (27): ABCA1, ACE, ALB, APOA1, APOA2, APOB, APOD, APOE, APP, CLU, CRP, CTSD, HMGCR, HP, IL6, INS, LRP1, MAPT, PCSK9, PON1, PPARA, PPARG, PSEN1, SAA1, SCARB1, SERPINE1, TTR

Column: 432_2025_6360_MOESM4_ESM.xlsx-Sheet_1-Unnamed_1
Genes (31): ABCA1, ADIPOQ, AGT, ALB, APOA1, APOA2, APOB, APOD, APOE, APP, B2M, CLU, CUBN, FGA, HP, HPR, IL6, INS, LDLR, LPL, LRP1, MAPT, NR1H2, PCSK9, PSEN1, SAA1, SCARB1, SERPINA3, SNCA, TNF, TTR
